Paper: PMC8886726
Source: Rummagene, which extracts columns of genes from supplementary tables. Genes are given as human symbols even where the study used another organism, and not in the table's order.

Column: Table_7.XLSX-Table_S7-Unnamed_2
Caption: Strikingly, methylation of 163 CpG sites were significantly associated with age in sepsis patients (**Supplementary Table 7**)  Click here for additional data file
Genes (143): A2ML1 ABCC2 ADCK2 ADCYAP1 AGPAT4 ALKBH4 AMBRA1 ANKS3 AP2A2 APOBR ARF1 ARHGAP9 ASPM ATP2B4 AUTS2 B4GALT5 BCL11B BDH1 BMP8B BPHL BRD1 BRWD1 C1QL4 CDC42BPB CELF2 CEP192 CISD1 CMPK2 COL23A1 CP CPVL CSNK1G2 CTSE CYB561 CYFIP2 DAGLB DEPDC5 DLL1 DNMT3A EEPD1 EIF5 EMC1 ETV4 FAM149A FBXW4 FIP1L1 FKBP10 FKBP5 FLT3 FOXL2 FYB1 GABARAPL1 GALNT10 GATAD2A GFPT1 GSE1 GXYLT1 HDAC4 HEXA HOXD11 HYAL3 ILF3 INPP5A IP6K1 ITGB1BP1 ITGB2 ITSN2 JARID2 KCNE1 KIAA1549L KY LHFPL3 LMF1 MAN2A2 MGRN1 MMP15 MMP25 MNDA MPHOSPH9 MPPED2 MSH5 NAA15 NAT14 NCAPD2 NCBP3 NCDN NCK2 NOP16 NR2F2 NUMA1 P4HB PCCA PCMTD1 PCNT PLEKHG6 PLXND1 POLDIP3 PRKCG PSCA RASA3 RCC1L RCC2 RNF103 RNF130 RNF216 RPRD1B RPS6KA2 RPTOR SAC3D1 SCRT1 SERAC1 SKAP1 SLC22A15 SLC29A3 SLC3A2 SLC4A9 SLC8A2 SMURF1 SSH1 STEAP2 SYNE2 SYNJ2 TMEM158 TMEM41A TMEM54 TNFSF10 TOP1MT TPD52L1 TRAF1 TRIM7 TRIM8 TRIOBP TRIP10 UNC93B1 VAC14 VPS37C WRAP73 XPNPEP1 ZC3H11A ZDHHC5 ZNF195 ZNF358 ZNF546

Column: Table_4.XLSX-Table_S4-Unnamed_2
Caption: methylation of 366 sepsis-associated CpG sites were significantly associated with age in control group (**Supplementary Table 4**)  Click here for additional data file
Genes (310): ABCF1 ABHD17A ACBD3 ACER3 ACTN4 ADAMTS2 ADCY7 ADGRL3 ADH6 AGAP1 AGBL1 AGRP AKAP9 ALOX5 AMBRA1 ANKRD11 AP5Z1 APOM ARHGAP29 ARHGEF10 ARID3C ASAP1 ASB7 ATG10 ATXN10 AUTS2 BANP BCL2L14 BIN2 BMP6 BTBD9 C11orf97 CALHM2 CBFA2T3 CBLB CCDC15 CCDC60 CCDC87 CCDC88B CETN3 CHST11 CHST3 CIB2 CILK1 CIRBP CLCN7 CMPK2 CNKSR3 CNNM3 CNP COL1A1 COPS9 COXFA4L3 CPEB2 CROCC CSNK1D CSRP2 CTBP1 CTBP2 CTU1 CXCL2 CYFIP2 CYP3A43 CYSLTR2 DAZAP1 DDIT4 DEPP1 DIDO1 DLGAP4 DMAC2 DNPEP DPYD DUSP1 DUSP7 DYNC1H1 EBI3 EDN2 EEF1AKMT1 EEPD1 EGFL8 EHBP1 EHMT2 EIF1AD EIF3B ENDOD1 ENPP5 EPHA4 EYA4 F5 FAM184A FAM32A FBXL12 FBXL19 FIGNL2 FKBP5 FLAD1 FOXJ3 FOXK2 FREM3 GAK GALNT10 GALNT11 GARRE1 GAS7 GBX1 GET4 GJC2 GLYCTK GNA12 GOLGA1 GPM6A GPR75-ASB3 GRID2 GRN GSDMC GSE1 GSK3A IFT56 INPP5A IQSEC1 IRX4 ITPR3 ITSN2 KANSL1 KANSL1L KCNJ3 KCNK3 KCNMA1 KCTD10 KIF21B KLF11 KLF13 KLKB1 LAMA2 LARP4B LARS2 LCK LCP2 LIPG LRRC37B LSM14B LSM2 M1AP MAFK MAP1B MAP9 MAST3 MATR3 MBL2 MCF2L2 MCL1 MDC1 MEGF6 MEN1 MFSD1 MIMS2 MMP17 MPL MYOM1 NAV2 NCBP3 NCDN NCF4 NEK11 NKX2-8 NLGN2 NLRP6 NMNAT2 NMT2 NOTCH1 NR1H2 NREP NSUN7 NT5C1B-RDH14 NT5C3A NTF3 OCA2 ODAD2 OLFML3 OPCML OR2D3 OR6T1 PADI2 PARD6A PCDH10 PCDHGA4 PDCD6IP PDZD7 PFDN6 PGC PGM1 PKN1 PLCH1 PLEKHG3 PMFBP1 POLDIP3 POLE POMZP3 PPP1R3G PRG4 PRPH2 PRR35 PSMD3 PTBP1 PTCH1 PTF1A PTGFRN PTPN20 PTPRO PTX4 QKI RAB20 RAB24 RAP1GAP RAP2B RASA3 RASSF7 RBM46 RCC2 RFESD RGL2 RGS12 RIPK2 RNF168 RNF170 ROBO1 RPL10A RPL18 RPRM RPS6KA1 RYR2 SBNO2 SCD SCFD2 SCML4 SDR39U1 SETD1B SGPL1 SGPP1 SHISA6 SIRT2 SIX3 SKI SLC14A1 SLC16A5 SLC16A7 SLC1A5 SLC35G1 SLC66A2 SLC8B1 SLC9A1 SMG6 SMUG1 SNU13 SNX21 SOX18 SRCAP SS18L1 SSBP3 SSUH2 ST3GAL1 STARD3 SUMO3 SYNE2 TADA2B TCF25 TFDP1 TFEB TGIF2 TIPE1 TLE2 TLR3 TMED9 TMEM160 TMEM181 TNFRSF19 TNRC18 TNS3 TOLLIP TRAF3 TRAIP TRAPPC8 TRPV4 TTC21B TTC38 TTLL2 TUBB6 UBIAD1 UBN2 UBR2 UFD1 VAC14 VN1R2 WDR5 WIPI2 XCR1 XKR5 XYLB XYLT2 YAF2 ZBTB12 ZBTB7A ZDHHC14 ZFYVE1 ZNF100 ZNF517 ZNF548 ZNF687 ZNRF2 ZPLD1

Column: Table_3.XLSX-Sheet1-Unnamed_2
Caption: of 26 differentially methylated genes (23.1%) were previously associated with sepsis in the literature (**Supplementary Table 3**)  Click here for additional data file
Genes (23): AIM2 ALK ATF7IP CDC42BPB CFAP61 EMC1 FKBP5 FOXK2 GLRX JUNB KIAA1549L LIPC MNDA NIBAN3 RNF130 SPIDR SYT11 TBX3 TLR5 TSPAN13 UCMA XCR1 ZEB2
